Paper: PMC9886283 (part 219 of 238)
Gene lists read by software from the paper's tables and supplementary files (Rummagene). Names were converted to human gene symbols, whatever the organism studied; row order is not kept.

Column: Table1.XLSX-target_module_dn_symbol-Unnamed_187
Caption: Click here for additional data file
Genes (2485): AAGAB AAK1 AASDHPPT AASS AATF ABCA3 ABCA5 ABCA7 ABCB1 ABCB7 ABCC10 ABCD1 ABCD2 ABCD3 ABCE1 ABCF2 ABHD5 ABHD6 ABI1 ABTB2 ACACA ACADSB ACAT2 ACBD3 ACLY ACOT9 ACP3 ACP6 ACSL3 ACTB ACTL6B ACTN1 ACTN4 ACTR2 ACTR3B ACTR5 ADA2 ADAM10 ADAM11 ADAM23 ADAM9 ADAMTS6 ADAMTS8 ADAMTSL2 ADAP1 ADAR ADCK2 ADCY2 ADCY9 ADGRB3 ADGRL4 ADH1C ADK ADM ADM2 ADORA1 ADPRH ADRA2A ADRM1 AFDN AFF4 AFTPH AGBL2 AGFG1 AGFG2 AGPAT1 AGPAT2 AHCTF1 AHCY AHCYL1 AHI1 AIMP2 AJAP1 AK2 AK5 AKAP12 AKAP13 AKAP5 AKIRIN1 AKR1B1 AKR7A2 AKT1 AKTIP ALAS1 ALDH3B1 ALDH3B2 ALDOA ALDOC ALG5 ALKBH1 ALOX15B ALOXE3 AMD1 AMDHD2 AMMECR1 AMOT AMPD1 ANAPC1 ANAPC5 ANGEL2 ANGPTL4 ANKRD2 ANKRD28 ANKRD6 ANO3 ANXA1 ANXA7 AOX1 AP1S2 AP2A2 AP2S1 AP3M2 AP5Z1 APBA2 APBB2 APEX1 API5 APOBR APOLD1 APOOL APP APPL2 APRT APTX AQP3 AQR ARAF ARF3 ARF5 ARF6 ARFGAP2 ARFIP2 ARHGAP19 ARHGAP22 ARHGAP26 ARHGAP5 ARHGEF17 ARHGEF2 ARHGEF28 ARHGEF5 ARIH2 ARK2N ARL2 ARL3 ARL4A ARL4C ARL6IP4 ARL6IP5 ARMC8 ARMCX1 ARMCX2 ARNT2 ARPC1A ARPC3 ARPC4 ARPC5 ARPC5L ARPP19 ARRB1 ART4 ASAP3 ASCC2 ASCC3 ASF1B ASGR1 ASNSD1 ASPH ASPHD1 ASTN1 ASXL2 ATAD5 ATF1 ATF7IP ATG12 ATG3 ATP10A ATP13A3 ATP1A3 ATP1B1 ATP1B3 ATP2A2 ATP2A3 ATP5F1A ATP5F1E ATP5MC1 ATP5MC2 ATP5MC3 ATP5MF ATP5MJ ATP6AP2 ATP6V0E1 ATP6V0E2 ATPAF2 AUH AZIN1 B3GALNT1 B3GALT4 B3GAT3 BAAT BABAM2 BACH1 BAG6 BAHD1 BANF1 BATF3 BAX BAZ1B BBC3 BCAP29 BCAR3 BCL10 BCL2L13 BCL2L2 BCL3 BCLAF1 BCS1L BDH1 BDH2 BEAN1 BECN1 BET1L BFSP1 BGN BICDL1 BICRA BICRAL BIN1 BIRC5 BLTP1 BLVRB BMS1 BNIP3 BOP1 BRAP BRCA1 BRCA2 BRD1 BRD3 BRD8 BRD9 BRINP3 BRPF1 BST2 BTBD1 BTD BTG1 BUB1 BUD23 BYSL BZW1 C10orf88 C12orf43 C14orf132 C19orf53 C1GALT1C1 C1QL1 C1S C1orf216 C2 C2CD3 C2CD5 C2orf68 C3orf18 C4BPB C6 CA4 CA5B CACNA1C CACNA1D CACNA1G CACNA2D3 CACNB2 CACNB4 CACNG2 CADM3 CADPS2 CALHM2 CALR CALU CAMK1G CAMK2B CAMK2G CAMKV CANT1 CAP1 CAPNS1 CAPRIN1 CAPZA2 CARHSP1 CASK CASP1 CASP3 CASS4 CAST CAT CAVIN1 CAVIN3 CBFA2T2 CBLC CBLN1 CBR1 CBR4 CBX3 CC2D1A CCDC170 CCDC177 CCDC25 CCDC57 CCDC85B CCDC9 CCDC92 CCHCR1 CCL11 CCL16 CCL18 CCN5 CCNA2 CCNB1IP1 CCNB2 CCND1 CCNE1 CCNF CCNI CCNL2 CCP110 CCR2 CCRL2 CCT4 CCT5 CCT6A CCT6B CCT7 CD163 CD164 CD180 CD2 CD200 CD22 CD320 CD34 CD36 CD3G CD40 CD44 CD48 CD52 CD68 CD69 CD81 CD86 CD8A CDC20 CDC25B CDC37 CDC42 CDC45 CDCA4 CDH10 CDH15 CDH18 CDH20 CDIP1 CDIPT CDK1 CDK10 CDK20 CDK5R2 CDK9 CDKN2A CDKN2D CDKN3 CDON CDR2L CEACAM1 CEBPB CEND1 CENPC CENPF CENPN CENPU CEP164 CEP170 CEP170B CEP295 CEP55 CEP63 CEP76 CERS2 CETN3 CFAP20 CFAP410 CFD CGGBP1 CHAC1 CHAF1B CHD8 CHERP CHIC2 CHL1 CHM CHMP1A CHMP2A CHMP7 CHP1 CHP2 CHPT1 CHST15 CIAPIN1 CIRBP CISD1 CITED2 CKAP2 CKAP4 CKAP5 CKLF CKS1B CLASP1 CLBA1 CLCN5 CLEC1A CLEC2B CLEC2D CLIC1 CLIC2 CLIC4 CLIC5 CLINT1 CLIP4 CLN3 CLPP CLPTM1 CLSTN1 CLTA CLTC CLU CMC2 CMTM6 CNKSR2 CNN3 CNOT2 CNOT6 CNOT7 CNOT9 CNP CNTLN CNTN1 CNTRL COA1 COA3 COL1A2 COL4A2 COL4A5 COL5A1 COL5A3 COL9A1 COL9A2 COL9A3 COMMD3 COMMD4 COMMD9 COMP COPS3 COPS4 COPS7A COPS8 COPZ1 COPZ2 COQ2 COQ7 CORO1C COTL1 COX15 COX16 COX4I1 COX5B COX6B1 COX7B COX7C COX8A COXFA4 CPLANE1 CPOX CPSF1 CPSF4 CPSF6 CPSF7 CRABP1 CRABP2 CRAT CRB1 CRBN CREB1 CRELD1 CRHR1 CRIPT CRISP2 CRTAP CRTC1 CRYBG2 CRYL1 CRYZ CRYZL1 CSDC2 CSE1L CSF1R CSGALNACT2 CSNK1G1 CSPG4 CSPG5 CST3 CSTB CSTF2 CTBP1 CTF1 CTNNAL1 CTNNBIP1 CTPS1 CTPS2 CTR9 CTSB CTSC CTSF CTSO CTSS CTSW CUEDC2 CUL2 CUL7 CUTA CWF19L1 CX3CL1 CXADR CXCL1 CXCL3 CXCL8 CXCR4 CXCR6 CYB5R4 CYBA CYC1 CYCS CYP26B1 CYP2D6 CYP2R1 CYP4F11 CYREN CYRIB CYTH1 CZIB DAD1 DAG1 DAZAP1 DBF4B DCK DCLK2 DCLRE1C DCPS DCTD DCTN2 DCTN3 DCTN4 DCTPP1 DCUN1D1 DCUN1D2 DCX DDHD2 DDOST DDRGK1 DDT DDX1 DDX43 DDX46 DDX47 DDX6 DECR2 DEK DELE1 DENND4A DEPDC5 DESI2 DEXI DGAT1 DGKA DGKQ DGKZ DHRS1 DHRS12 DHRS7 DHX15 DHX16 DHX58 DIAPH2 DIMT1 DIPK1A DKK1 DLG3 DLG5 DLGAP1 DLGAP5 DLK2 DMXL1 DNAI7 DNAJA3 DNAJB12 DNAJB5 DNAJC11 DNAJC12 DNAJC28 DNAJC8 DNAL4 DNALI1 DNM1 DNMT1 DNPEP DOC2A DOCK3 DOHH DOLK DPF2 DPH2 DPM1 DPP4 DPP8 DPT DPYSL3 DRAP1 DSC2 DSC3 DSP DSTYK DTX3 DTX4 DTYMK DUSP3 DUSP5 DUSP7 DUSP8 DUT DVL1 DYM DYNC1H1 DYNLL1 DYNLT3 DYRK1B E2F3 EBAG9 EBP ECHDC2 EDC3 EDC4 EDEM2 EDF1 EED EEF1A1 EEF1AKMT3 EEF1B2 EEF1D EEF1E1 EFCAB14 EFNA3 EFS EGLN3 EHBP1 EIF2AK1 EIF2AK3 EIF2B1 EIF2B2 EIF3F EIF3G EIF3L EIF4A1 EIF4A3 EIF4B EIF4EBP1 EIF4G3 EIF4H EIF5A2 ELAPOR1 ELAVL1 ELAVL2 ELAVL3 ELF1 ELF5 ELL2 ELOA ELOC ELOVL4 ELOVL5 ELOVL6 EMC1 EMP2 EMX2 ENO3 ENTPD4 ENTREP2 ENTREP3 EP400 EPB41L2 EPHB1 EPHB2 EPHB4 EPHX2 EPN2 EPN3 EPRS1 ERBB2 ERBIN ERC2 ERCC2 ERG ERG28 ERGIC2 ERH ERICH1 ERLIN1 ERMAP ERMP1 ERN1 ERO1B ERP29 ESD ESR2 ESRRA ESRRG ETF1 ETFB ETS1 ETV3 EVA1B EVI2A EVL EXO1 EXOC7 EXOSC10 EXOSC8 EXOSC9 EXT1 EXTL1 EZH2 F10 F8 FA2H FABP7 FADS2 FAM110B FAM124B FAM168B FAM174C FAM184A FAM216A FAM3A FAM50A FAM8A1 FASN FASTKD4 FAU FBXL5 FBXO21 FBXO22 FBXO28 FBXO34 FBXO38 FBXO42 FBXO5 FCGR2A FCGR2B FCHO1 FDFT1 FDPS FEM1B FEN1 FERRY3 FEZF2 FGF12 FGF14 FGF5 FGF7 FGFR3 FHL1 FIBP FICD FIG4 FJX1 FKBP10 FKBP1A FKBP3 FKBP4 FKBP8 FKRP FLOT2 FLVCR2 FMO3 FN3KRP FNBP1 FOSL1 FOXG1 FOXI1 FOXL2 FOXM1 FOXN1 FOXN2 FOXN3 FOXO1 FOXO3 FRAT1 FRG1 FRMD4B FRMPD4 FSTL1 FTSJ1 FUT8 FXN FXR2 FXYD6 G3BP1 G3BP2 G6PD GAA GABBR2 GABRA1 GABRB3 GABRG2 GAK GAL3ST1 GALE GALNS GALNT12 GALNT14 GAN GANAB GAR1 GAREM1 GART GAS1 GAS2 GATD3 GCC1 GCK GCKR GCNT1 GCNT3 GDAP2 GDI2 GDPD3 GEM GET1 GFPT1 GFRA2 GFUS GGNBP2 GIGYF2 GIMAP4 GJA4 GJA5 GLB1 GLO1 GLOD4 GLRX GLRX3 GLRX5 GLS2 GLUL GMEB2 GMNN GMPR2 GNA14 GNAI2 GNAL GNAO1 GNB1 GNB5 GNG12 GNG7 GNL3 GNPAT GNPDA1 GNRH1 GOLGA3 GOLPH3L GOLT1B GPAA1 GPALPP1 GPATCH2L GPD1L GPI GPN3 GPR135 GPR153 GPR37 GPR39 GPR65 GPR85 GPX3 GPX7 GRB2 GREM1 GRIA4 GRIK1 GRIK2 GRIK5 GRM1 GRPEL1 GRSF1 GRTP1 GRWD1 GSDMB GSPT1 GSPT2 GSS GSTA1 GSTP1 GTF2A2 GTF2H5 GTF3A GTPBP4 GTPBP8 GUK1 GULP1 GUSB GYG2 GYS1 H2AC25 H2AC8 H2AX H2AZ1 H2BC21 HABP4 HACL2 HAPLN2 HAUS4 HAX1 HBP1 HBS1L HCN2 HDAC1 HDAC2 HES2 HEY1 HGF HIF3A HIGD1A HINFP HINT1 HK1 HLA-A HLA-C HLA-DQA1 HLA-E HLF HLTF HMCES HMGCL HMGCR HMGCS1 HMGN2 HMGN4 HNRNPA1 HNRNPC HNRNPD HNRNPR HNRNPU HOMER1 HOXD11 HPN HPRT1 HPS1 HPS6 HRAS HRK HS1BP3 HS6ST1 HSBP1 HSD17B3 HSF4 HSP90AA1 HSPA14 HSPA1A HSPA1L HSPA4 HSPA8 HSPB1 HSPBP1 HSPD1 HSPE1 HTATIP2 HTATSF1 HTR2A HTRA2 HYAL4 ICAM1 ICAM3 ICAM5 ICE1 ICE2 IDUA IER5 IFI27 IFIT2 IFNAR1 IFNGR2 IFT140 IFT27 IFT38 IFT70A IGFBP4 IGFBP7 IGSF9B IL17RB IL18RAP IL1A IL1B IL21R IL23A IL27RA IL36R IL6ST ILF3 IMMT IMP3 IMPDH1 INA INCENP INF2 ING4 INPP1 INPP5J INPPL1 INTS1 INTS13 INTS15 IPO13 IPO7 IQSEC2 IQSEC3 IRF4 ITGA10 ITGA7 ITGB1 ITGB1BP1 ITGB3 ITGB4 ITIH2 ITM2B ITPRID2 ITSN2 JAK1 JAK2 JAM3 JMJD1C JMJD6 JPH2 JPT1 KALRN KARS1 KATNIP KAZN KCNAB1 KCNG1 KCNH2 KCNJ2 KCNJ6 KCNK5 KCNMB3 KCNMB4 KCNN3 KCNN4 KCTD14 KCTD15 KDELR1 KDELR2 KDM1A KDM2A KDM4A KDM4B KDM4D KDM5C KDM6A KDM6B KDR KHNYN KIAA0040 KIAA0319 KIAA0319L KIF14 KIF17 KIF18B KIF20A KIF20B KIF2A KIF2C KIF4A KIFBP KIFC3 KIRREL1 KITLG KL KLF11 KLF3 KLHL25 KLHL9 KLK6 KLRB1 KLRG1 KMT2A KMT5A KPNA6 KPNB1 KRAS KRCC1 KREMEN2 KRT37 KRT75 KRT76 KRT8 LAGE3 LAIR1 LAMA4 LAMB4 LAMC3 LAMP2 LAP3 LARP6 LASP1 LAT2 LAX1 LBP LBR LCMT1 LCMT2 LCN2 LCOR LDB1 LDHB LDLRAD4 LETMD1 LGALS1 LGALS3BP LHX6 LIAS LIF LIG1 LILRB5 LIMD2 LIN7A LIPA LLGL1 LMAN2 LMAN2L LMNA LMNB2 LMTK2 LOXL1 LPAR3 LPCAT3 LPGAT1 LRBA LRIG2 LRP10 LRP6 LRPAP1 LRRC1 LRRC20 LRRFIP2 LSAMP LSG1 LSM2 LSM3 LSM4 LSM5 LSM8 LTA4H LTB LTBP3 LUC7L3 LUZP2 LY6D LY6H LY9 LYPD3 LYZ LZTR1 MAB21L4 MACF1 MACROD1 MAG MAGED1 MAGOHB MALT1 MAN1B1 MAP2 MAP2K2 MAP2K3 MAP3K12 MAP3K6 MAP3K7 MAP3K7CL MAP4K1 MAP4K5 MAP7D3 MAPK1 MAPK11 MAPK1IP1L MAPK6 MAPK8IP2 MAPKAP1 MAPRE3 MARCKS MARCKSL1 MARK2 MAST4 MAT2A MATN1 MAU2 MAX MB MBD1 MBNL1 MBNL2 MBTD1 MC4R MCC MCM4 MCM5 ME1 ME2 MED17 MED27 MEIS1 MEOX2 MEST METAP1 METTL1 METTL13 METTL4 MEX3D MFAP3 MFN1 MFSD6 MGST2 MICA MICU2 MID2 MIER2 MIF MILR1 MIS18BP1 MKI67 MKKS MKNK1 MLC1 MLEC MLF1 MLH1 MLH3 MLLT11 MLX MMACHC MMP14 MMRN1 MMRN2 MMUT MNAT1 MNMIP1 MNX1 MORF4L1 MPC2 MPRIP MPV17 MPZ MPZL1 MPZL2 MRM2 MRM3 MRPL12 MRPL15 MRPL19 MRPL20 MRPL23 MRPL35 MRPL57 MRPL9 MRPS15 MRPS16 MRPS18B MRPS2 MRPS28 MRPS30 MRPS33 MRPS35 MRPS7 MSH2 MSN MSR1 MSRB2 MSX1 MTA1 MTCH2 MTDH MTIF2 MTMR6 MTR MTSS2 MVK MXD1 MXRA7 MYC MYF5 MYLK3 MYO19 MYO5A MYO9B MYOM1 MYOZ1 MZT2A N4BP2L2 NAA35 NAA50 NAB2 NACA NAP1L3 NAPA NAPG NASP NAT9 NCAM1 NCBP2 NCDN NCF2 NCLN NCOA2 NCOA3 NCOR2 NCR3 NDC1 NDST3 NDUFA1 NDUFA3 NDUFA9 NDUFAB1 NDUFAF4 NDUFB1 NDUFB11 NDUFS1 NDUFS8 NEB NECAB2 NECAB3 NECAP1 NECTIN3 NEDD4L NEK2 NEK3 NEK4 NELFB NEMP1 NENF NETO2 NEU3 NF2 NFE2L2 NFE2L3 NFU1 NFYC NHERF1 NHERF2 NHLH1 NHLH2 NHLRC2 NIBAN1 NIN NINJ1 NIPA2 NIPAL2 NIPSNAP1 NIPSNAP3B NIT1 NIT2 NKIRAS2 NKRF NKX3-1 NLRP2 NLRP3 NME4 NMNAT2 NMT1 NNMT NNT NOAZFP NOC3L NOL3 NOL8 NOLC1 NOP14 NOP16 NOP56 NOTCH1 NOTCH2 NOX4 NPC2 NPDC1 NPEPL1 NPLOC4 NPM3 NPRL3 NPTX2 NPY1R NR1H3 NR3C1 NR4A3 NRAS NRDC NRDE2 NRIP1 NRL NRXN1 NSA2 NSD1 NSD2 NSL1 NSMCE4A NSMF NT5C2 NT5DC2 NUCB1 NUCKS1 NUDCD3 NUDT6 NUMB NUP107 NUP155 NUP160 NUP188 NUP43 NUP54 NUP62 NUP85 NUP88 NUP93 NUSAP1 NVL NXPH3 NXT1 OAS1 OASL OAZ1 OAZ2 OCEL1 OCRL OGFOD2 OGFRL1 OGN OIP5 OPLAH OPRL1 ORC2 ORMDL2 OS9 OSBPL10 OSBPL8 OSMR OTUB2 OVOL1 OVOL2 OXA1L OXCT1 OXLD1 P3H4 P4HA1 PA2G4 PABPC4 PACC1 PACRG PAFAH1B1 PAFAH1B3 PAICS PAIP1 PALM PARL PARM1 PARP2 PARVA PATJ PATZ1 PAX8 PBK PBRM1 PCBD1 PCCB PCDH1 PCDH12 PCDHB11 PCDHB6 PCDHGA3 PCK1 PCK2 PCLAF PCLO PCM1 PCSK1 PCSK7 PCYOX1 PCYOX1L PDCD11 PDE1B PDE6B PDE7B PDE9A PDIA4 PDK1 PDK4 PDP1 PDPK1 PDXDC1 PDXK PEBP1 PECR PEF1 PEMT PER2 PEX10 PEX5L PFAS PFDN4 PFKFB2 PFKL PFKP PGAM1 PGAP1 PGAP2 PGLS PGM1 PHB1 PHB2 PHC2 PHF10 PHF20L1 PHF24 PHGDH PHIP PHKB PHYH PI3 PIAS4 PIGC PIGL PIGP PIGQ PIGT PIK3C2A PIK3CA PIN1 PINK1 PIP4K2B PIP5K1C PIR PISD PITPNM1 PITRM1 PJA2 PKM PKMYT1 PKN1 PLA2G12A PLA2G4A PLA2G5 PLA2G6 PLA2R1 PLCG1 PLD2 PLEKHA1 PLEKHA5 PLEKHA6 PLEKHB1 PLEKHM1 PLIN1 PLIN2 PLK1 PLOD1 PLPP2 PLSCR3 PLVAP PLXNA2 PLXNB3 PMEPA1 PMF1 PMM1 PMM2 PNKP PNMA2 PNMT PNN PNOC PNP PNPO POFUT1 POLA2 POLB POLD1 POLD2 POLDIP2 POLE2 POLR1D POLR2C POLR2I POLR2K POLR2L POLR3G POLR3K POP4 POP5 POT1 PPA2 PPARD PPAT PPCS PPFIBP1 PPIA PPIE PPIP5K1 PPIP5K2 PPM1D PPM1E PPM1H PPOX PPP1CA PPP1CC PPP1R12B PPP1R37 PPP2CA PPP2R2A PPP2R3C PPP2R5A PPP3R1 PPP5C PPT1 PRAMEF10 PRDM1 PRDM2 PRDX1 PRDX4 PRELID3A PRICKLE3 PRKAA1 PRKAG1 PRKAR2B PRKCA PRKCG PRKCI PRKCSH PRKDC PRKG1 PRKN PRMT1 PRMT5 PRODH PROM1 PRORP PRPF18 PRPF4 PRPF40A PRPSAP2 PRR3 PRR5 PRRC2A PRRG1 PRRX1 PSAP PSG2 PSIP1 PSKH1 PSMA4 PSMB4 PSMB5 PSMB6 PSMB7 PSMB8 PSMC3IP PSMC4 PSMD12 PSMD14 PSMD2 PSMD4 PSMD6 PSMD9 PSME2 PSME4 PSMG2 PSORS1C2 PTAFR PTBP1 PTDSS1 PTGDS PTGES2 PTN PTPN1 PTPN12 PTPN2 PTPRC PTPRE PTPRO PTPRU PUDP PUM2 PUM3 PUS7 PVR PWP2 PXDC1 PXMP4 PXN PYCR1 PYGM QDPR QPRT QRSL1 QTRT1 R3HCC1 RAB11A RAB11B RAB11FIP2 RAB11FIP5 RAB13 RAB2A RAB35 RAB5A RAB9A RABAC1 RABEPK RABGAP1 RABGGTB RABIF RACGAP1 RAD21 RAD51C RAD54L RAE1 RAF1 RALA RALB RALGPS2 RALY RAMP1 RAN RANBP1 RANBP3 RANGAP1 RAP1GDS1 RAP2B RAP2C RAPGEF4 RARB RARG RARRES2 RASA2 RASAL2 RASGRP1 RBBP7 RBCK1 RBM10 RBM15 RBM15B RBM28 RBM41 RBM42 RBMS2 RBP1 RBPMS RCBTB1 RDH11 RECK RECQL RECQL4 REEP2 REEP4 RELN RENBP RER1 RETREG3 REV3L RFC2 RFC3 RFC5 RFPL2 RFTN1 RFX3 RFX5 RGCC RGS11 RGS3 RGS6 RGS9 RHCE RHOG RIC3 RIPOR1 RITA1 RMC1 RNASE6 RNASEH1 RNASEH2A RNASEL RNF11 RNF128 RNF2 RNF220 RNF44 RNF5 RNFT2 RNH1 RNMT RNPEP RNPEPL1 RNPS1 RO60 ROBO3 ROGDI RPA1 RPA2 RPAP2 RPGRIP1L RPIA RPL11 RPL12 RPL13A RPL15 RPL18 RPL19 RPL23A RPL24 RPL26 RPL26L1 RPL27 RPL27A RPL28 RPL30 RPL36 RPL4 RPL41 RPL5 RPL6 RPL7A RPLP0 RPLP1 RPN1 RPN2 RPP14 RPP30 RPRM RPS12 RPS16 RPS19 RPS23 RPS27 RPS27A RPS27L RPS29 RPS3A RPS4X RPS5 RPS6 RPS6KA1 RPS6KA2 RPS6KA5 RPS6KA6 RPS8 RRAD RRAGA RRAGD RRM1 RRM2 RRP15 RRP1B RRP8 RSAD1 RSL24D1 RSPH14 RSRC2 RTL8A RTN2 RTN3 RTRAF RUBCN RUNDC3A RUSC1 RUVBL1 RWDD2A RWDD2B RXRA RXRG RXYLT1 RYBP S100A13 S100A8 SAC3D1 SACM1L SACS SAMD14 SAMD4A SAMD9 SAMM50 SAP18 SAP30 SARAF SATB2 SCAF8 SCAMP3 SCAMP5 SCARB1 SCFD1 SCGB1D2 SCGN SCMH1 SCNN1D SCP2 SCRN3 SDAD1 SDC1 SDC3 SDC4 SDF2 SDHA SDHAF1 SDHB SDHC SDR39U1 SDS SEC11A SEC13 SEC23A SEC23IP SEC24A SEC24B SEC31B SEC61A1 SEC61B SEC61G SECISBP2L SEH1L SELP SEMA4A SEMA4D SEMA5A SEMA6D SENP3 SEPHS1 SERP1 SERPINH1 SETD3 SETD5 SETMAR SEZ6L SF1 SF3B1 SFN SFPQ SFRP1 SFXN1 SGCA SGCB SGF29 SGPL1 SH2B3 SH2D3A SH3TC1 SHB SHLD2 SIGLEC9 SIL1 SIPA1 SIPA1L1 SIPA1L3 SIRT4 SIVA1 SIX1 SKIC2 SLAMF1 SLBP SLC10A3 SLC12A8 SLC14A2 SLC16A2 SLC16A4 SLC19A1 SLC1A1 SLC20A1 SLC22A17 SLC22A5 SLC25A12 SLC25A13 SLC25A15 SLC25A4 SLC25A46 SLC25A5 SLC25A6 SLC27A5 SLC2A11 SLC30A1 SLC30A9 SLC34A2 SLC35B1 SLC35F2 SLC38A1 SLC38A12 SLC39A4 SLC39A8 SLC3A2 SLC46A3 SLC49A3 SLC4A2 SLC52A1 SLC61A1 SLC66A2 SLC67A1 SLC67A2 SLC6A12 SLC6A13 SLC6A2 SLC6A9 SLC75A1 SLC7A1 SLC7A5 SLC9A2 SLCO1A2 SLIRP SLIT2 SLK SLPI SMAD1 SMAD2 SMAD4 SMAGP SMAP1 SMARCA4 SMARCD1 SMARCD2 SMARCE1 SMC2 SMC4 SMC6 SMG5 SMIM7 SMOX SMPD2 SMS SMYD2 SNAP29 SNCB SNCG SNF8 SNRNP25 SNRPC SNRPE SNRPF SNRPG SNW1 SNX13 SNX17 SNX24 SNX27 SOCS3 SOCS6 SORBS3 SOS1 SOX13 SOX21 SPARC SPATA2 SPC25 SPDEF SPDL1 SPEG SPG21 SPI1 SPOCK3 SPOP SPOUT1 SPRED2 SPRY1 SPRYD7 SPSB1 SRBD1 SRM SRP54 SRP72 SRP9 SRR SRRT SRSF1 SRSF10 SRSF3 SRSF7 SSBP1 SSR2 SSR4 SSRP1 SSX7 ST18 STAMBP STK25 STK38 STK38L STMN1 STMN3 STOML1 STOML2 STON1 STRAP STUB1 STX10 STXBP1 STYK1 STYXL1 SUB1 SUCO SUGP1 SUMO1 SUMO3 SUPT16H SUPV3L1 SYN1 SYNGR1 SYNGR2 SYNJ2 SYNM SYNPO SYP SYT11 SYT13 SYT5 SZT2 TACC3 TADA3 TAF1 TAF10 TAF1A TAF6L TAF9B TAGLN3 TALDO1 TANK TARS1 TAX1BP3 TBC1D5 TBCB TBCE TBKBP1 TBL1X TBR1 TCEA1 TCERG1 TCN2 TCP1 TCTN3 TDP1 TECR TENM4 TEP1 TES TEX10 TEX261 TEX264 TEX30 TFAM TFAP2A TFB1M TFDP1 TFEC TFRC TGFBRAP1 TGM2 THADA THAP12 THAP7 THBS2 THEMIS2 THNSL2 THOC1 THOC7 THOP1 THYN1 TIE1 TIMELESS TIMM10 TIMM13 TIMM8B TIMM9 TIMP1 TIMP2 TINF2 TIPARP TIPIN TJP3 TLE1 TLE3 TLN1 TLR1 TLR6 TLR7 TM4SF1 TM9SF4 TMC6 TMCO1 TMED1 TMED2 TMEM106C TMEM109 TMEM11 TMEM123 TMEM140 TMEM14A TMEM165 TMEM176B TMEM177 TMEM208 TMEM214 TMEM254 TMEM255A TMEM260 TMEM33 TMEM39B TMEM40 TMEM63A TMEM74B TMEM97 TMOD2 TMPO TNFAIP2 TNFRSF10B TNFRSF10C TNFRSF14 TNFSF13 TNFSF15 TNFSF8 TNIP1 TNNI3K TNNT1 TNPO1 TNPO3 TOLLIP TOMM22 TOMM70 TOP2A TOP2B TOP3B TOR1A TOR4A TP53 TP53BP1 TP73 TPM4 TPO TPST1 TPST2 TRA2B TRAF3IP3 TRAM1 TRAM2 TRAP1 TRAPPC8 TRIAP1 TRIB3 TRIM14 TRIM21 TRIM24 TRIM3 TRIM36 TRIM45 TRIM46 TRIM52 TRIP10 TRIP13 TRMT112 TRMT1L TRMT61A TRO TRPC4 TRPM1 TRRAP TSC22D3 TSC22D4 TSEN2 TSG101 TSKS TSKU TSLIG2 TSLIG3A TSPAN31 TSPAN4 TSPAN6 TSPAN8 TSPO TSPOAP1 TSPYL1 TTC22 TTC28 TTC31 TTI1 TTI2 TTLL4 TTYH1 TUBA4A TUBB TUBB3 TUBG2 TUBGCP3 TUBGCP4 TULP3 TUT4 TWF2 TXLNA TXNDC15 TXNDC9 TXNL4A TXNRD1 TXNRD3 TYMS TYRP1 TZMP1 U2AF2 U2SURP UAP1 UAP1L1 UBA3 UBA52 UBAP2L UBE2A UBE2C UBE2D4 UBE2E1 UBE2G2 UBE2K UBE2L3 UBE2M UBE2S UBE3C UBP1 UBR4 UBR7 UBXN4 UCHL5 UCP3 UFM1 UGCG UNC13A UNG UQCRH UQCRQ URM1 USP1 USP12 USP13 USP14 USP15 USP2 USP27X USP32 USP4 USP46 UTP3 UTP6 VAC14 VAMP3 VAMP8 VAPA VAT1 VBP1 VCAN VCL VCP VDAC2 VHL VIM VIP VNN2 VOPP1 VPS11 VPS26C VPS28 VRK1 VSIG4 VTI1B WAC WAPL WASF2 WASHC4 WASHC5 WASL WBP4 WDR1 WDR12 WDR3 WDR37 WDR62 WDR77 WDR91 WHRN WIPF2 WNT11 WNT5B WNT6 WRN WSB1 XPO1 XPO6 XPOT XYLT1 YARS1 YARS2 YBX1 YBX3 YKT6 YME1L1 YTHDF2 YWHAB YWHAE YY1 ZBP1 ZBTB18 ZBTB3 ZBTB33 ZBTB48 ZBTB7A ZC3H11A ZC3H3 ZC3H4 ZCCHC8 ZDHHC24 ZEB2 ZER1 ZFP36 ZFP36L1 ZFPM2 ZFTRAF1 ZFYVE9 ZHX2 ZKSCAN4 ZKSCAN7 ZMIZ2 ZNF124 ZNF134 ZNF135 ZNF136 ZNF148 ZNF154 ZNF184 ZNF207 ZNF215 ZNF217 ZNF225 ZNF235 ZNF250 ZNF292 ZNF33B ZNF419 ZNF428 ZNF44 ZNF440 ZNF451 ZNF460 ZNF473 ZNF484 ZNF500 ZNF506 ZNF529 ZNF609 ZNF668 ZNF669 ZNF675 ZNF7 ZNF706 ZNF74 ZNF75D ZNF771 ZNF79 ZNHIT3 ZNRD2 ZSCAN12 ZSCAN16 ZSCAN18 ZSCAN31 ZSCAN32 ZW10 ZWILCH ZWINT ZZZ3
